Paper: PMC11084483
Gene lists read by software from the paper's tables and supplementary files (Rummagene). Names were converted to human gene symbols, whatever the organism studied; row order is not kept.

Column: ijms-25-04896.nxml-Table_2-Unnamed_1
Genes (41): TEC, EIF4G2, AKR7A2, PKM, RAC1, CA13, PPIF, TPM4, CSK, HSPD1, FER, STAT3, CAMK2B, CAMK2D, NME2, YWHAB, SNX4, FYN, LYN, CLIC1, PRKCQ, SPHK1, PPID, PPBP, DYNLRB1, SBDS, SMAD2, PRKCB, CASP3, GRK2, PRKCA, GRB2, PDE5A, VAV1, PDPK1, SRC, BTK, HSD17B10, PGAM1, EIF4H, PAK6

Column: ijms-25-04896.nxml-Table_3-Hypertension_Prehypertension
Genes (24): GRK2, PDE5A, PKM, STAT3, CAMK2D, HSD17B10, PPBP, VAV1, SBDS, CAMK2B, YWHAB, CSK, SRC, TPM4, PRKCQ, TEC, CLIC1, FER, LYN, RAC1, GRB2, PPIF, NME2, BTK

Column: ijms-25-04896.nxml-Table_4-Gene
Genes (12): RAC1, SRC, TPM4, FER, GRB2, VAV1, CSK, CAMK2D, TEC, CAMK2B, LYN, YWHAB
